Paper: PMC9822106 (part 27 of 178)
Source: Rummagene, which extracts columns of genes from supplementary tables. Genes are given as human symbols even where the study used another organism, and not in the table's order.

Column: pcbi.1010761.s009.xlsx-Endo_GEMs-V2903
Genes (28): PTCH2, C3, ATG7, PXK, PURA, LIPE, LYAR, SPEN, YTHDC2, ZHX2, CLDN5, KLHL18, CXCL12, SPTLC2, POU2F2, ZNF43, JUN, TGM2, MALL, ATP8A1, SLF1, ZNF585A, VPS45, TMOD2, CREBBP, ZNF844, ZBTB11, ZNF264

Column: pcbi.1010761.s009.xlsx-Endo_GEMs-V2904
Genes (25): ZNF766, BMP2K, CNST, SLC6A6, ADAM17, GNB5, OTULIN, TENT4A, ATP1B1, BLOC1S3, ARSD, TNC, MICU2, CAPS, ATF3, FDXACB1, ICAM1, IFIT5, DCN, SMAD5, STRADB, LRRC75A, LPIN2, MTMR6, DUSP5

Column: pcbi.1010761.s009.xlsx-Endo_GEMs-V2905
Genes (22): DGKE, PGM2L1, CLASP2, RNF141, MTSS1, ARSA, KANSL1L, S100A16, KCNE4, FDXACB1, USP12, NUP50, NPEPPS, SMCO4, POFUT4, ARAP3, HDAC10, YOD1, HEY1, ATG9A, ATP9B, ARRB1

Column: pcbi.1010761.s009.xlsx-Endo_GEMs-V2906
Genes (26): PPP4R3B, LGALS8, ATP2B1, ZNF862, MRNIP, LYST, CHST15, TIRAP, CHRNA1, JSRP1, LEF1, TLR1, PTCH1, EMSY, RAP1GAP2, IL33R, MYC, CARS2, TMEM245, RABEP2, STXBP5, PSPC1, FBXL17, SBNO1, ABCB1, ATG16L2

Column: pcbi.1010761.s009.xlsx-Endo_GEMs-V2907
Genes (26): ADAMTS4, CRKL, NNT, FYRD1, EPG5, PROSER1, PLPP3, NPTN, SEMA6B, LDLRAD4, B3GALT4, STK24, CPNE8, NCOA3, EPC2, VPS9D1, ACSS2, TCF7, HIC2, VPS52, PLEKHO2, NECTIN2, FBXO21, BCL2, GIMAP8, KLHDC4

Column: pcbi.1010761.s009.xlsx-Endo_GEMs-V2908
Genes (27): PTER, PFN2, STS, ETS2, CAV1, PER1, URGCP, TFRC, C3orf62, KDM2B, COL6A2, CCDC14, RAB33B, LPIN2, ANKRD37, NEK4, EED, ENC1, CUX1, TOM1, ACSF3, FRAT1, UBE2W, GCLC, INKA2, ARHGAP24, NIPBL

Column: pcbi.1010761.s009.xlsx-Endo_GEMs-V2909
Genes (29): FOXK1, GABBR1, KRT8, USP9X, CCDC82, SEL1L3, SIRAL2, SERAC1, TOPORS, ADA2, NSUN5, RAB21, PHLPP2, URGCP, RBM33, RHOT1, AUTS2, CSF2, HYAL2, ZNF561, ASNSD1, GPD2, H3-5, FLOT2, LRIG2, MATN2, KCNMA1, NUP43, OPA1

Column: pcbi.1010761.s009.xlsx-Endo_GEMs-V2910
Genes (27): HEATR3, NRGN, N4BP1, RAB8B, SOX18, FBLN5, ZC3H10, UBE2Q1, ARHGEF3, ZNF567, BBS9, HDAC10, COG2, ZNF331, KAT6B, PHF2, GALK2, FHIP2A, IGFBP7, MSL2, MEF2C, ALG11, TTPAL, MANBA, TAF1C, NCDN, CDC42EP3

Column: pcbi.1010761.s009.xlsx-Endo_GEMs-V2911
Genes (23): ZNF689, ARMCX5, ZNF33A, PHKG2, SHISA2, GNAQ, PANK4, FAM117B, FMOD, ZNF432, SFXN5, GSTP1, RAI14, UBA1, PDGFA, FHIT, TMEM80, ZNF426, PLAT, TMEM91, ZNF585B, MMP14, KRT78

Column: pcbi.1010761.s009.xlsx-Endo_GEMs-V2912
Genes (25): TIGD1, SLC49A3, NFATC1, ACBD4, NAPEPLD, NFKBIA, H4C3, STX17, CNEP1R1, ACSS2, SMCO4, WASHC4, TDRD3, IRAK4, BCAM, TMEM45A, PTPN9, TMEM176B, ATXN7, IL1RAP, RFNG, LMO7, MAVS, GNAQ, HEATR1

Column: pcbi.1010761.s009.xlsx-Endo_GEMs-V2913
Genes (27): FSTL1, CNEP1R1, ZNF738, CLDN14, ZBTB44, TRMT10B, TRAPPC2, UBE2G2, APCDD1, WWP1, GXYLT1, FYCO1, HOMER1, HSD17B7, WDR6, MCOLN1, PTTG1, BDP1, ST3GAL6, MAST4, PDE4A, RHOB, BMP2K, ATP9B, SLC27A3, STARD3, HDDC3

Column: pcbi.1010761.s009.xlsx-Endo_GEMs-V2914
Genes (26): ZNF573, RAB21, CES2, LY75, ZNF136, KYAT1, RAP1GDS1, LYST, PROSER3, IREB2, TSHZ2, ENTPD4, MAST4, GADD45A, MNT, PCIF1, ZBTB7B, ULK1, MRPL53, TRIM23, UNK, ZNF638, KLHL8, TBX1, CEP170, BACH1

Column: pcbi.1010761.s009.xlsx-Endo_GEMs-V2915
Genes (25): JUP, SIPA1L1, GALNT2, TADA2B, ZNF350, KIF13B, ZNF385D, ABCG1, BEX3, BCLAF3, SPRTN, POLR2A, ZBTB32, NCF4, SLC38A7, ZDHHC7, ATMIN, LTA, ZNF236, NAF1, NR3C1, CSGALNACT1, ZNF692, BORCS5, SNX27

Column: pcbi.1010761.s009.xlsx-Endo_GEMs-V2916
Genes (28): PFN2, LPCAT4, ZNF585B, ZNG1E, KLF2, DUSP6, TBC1D14, MNT, TLE4, HGS, TNFRSF21, BIRC3, CD34, AGO2, TRMO, S100A9, UBXN7, ANO6, ATG2B, DDI2, CCDC80, CDKN1C, C12orf76, CCND1, FMO4, IKZF5, CUL4B, TAS2R4

Column: pcbi.1010761.s009.xlsx-Endo_GEMs-V2917
Genes (24): CMTM8, SLC25A53, RAB5B, ADA, RABEP2, SPATA2L, ADAT1, KLF2, SNRNP48, ATXN2, RHOJ, PIM2, CPSF2, CRLF3, CTSZ, USP32, SPATA20, KLHL17, PHLDA2, SCAMP4, COA6, TRIM11, GTF2H2, MBTD1

Column: pcbi.1010761.s009.xlsx-Endo_GEMs-V2918
Genes (27): COG2, APOLD1, PAN3, LENG8, CSGALNACT2, LETMD1, ZNF292, DENND6A, NPIPA1, ITPK1, ZNF792, ASS1, PHC1, RNPC3, TMEM182, TMEM80, CXXC1, KIAA0232, MYD88, CORO7, MAP4K5, SH3BP2, TRIB2, RNASEL, LLGL2, GGA2, SHROOM4

Column: pcbi.1010761.s009.xlsx-Endo_GEMs-V2919
Genes (26): FRYL, RANGRF, TNFRSF10D, DRAM1, ABRAXAS1, PCNX1, ZFP30, ATAD2B, ZC3H8, NCOA6, DGLUCY, CLASP1, MCTP1, PCYT1A, MTMR6, ZNF570, CHRNB1, POU2F1, TBPL1, ENTPD4, NUPR1, ITPK1, MDM2, TRANK1, TRIB2, IL36RN

Column: pcbi.1010761.s009.xlsx-Endo_GEMs-V2920
Genes (29): S100A4, ZNF587B, UBXN2B, FSTL1, LHFPL6, CENATAC, AKR1C3, ZBTB22, PIAS2, PIM2, NCOA6, RCSD1, SBF2, ZMYND8, TSHZ2, BTN2A1, RIPK2, ST3GAL6, GCH1, KRT8, DAB2, WDR82, HEG1, AXIN1, IER5, MMGT1, TRAF5, TAB2, DXO

Column: pcbi.1010761.s009.xlsx-Endo_GEMs-V2921
Genes (25): ADAMTS6, ARL4C, GAB2, DPP8, IGFBP7, PTAR1, NOCT, AP5Z1, SEMA6A, SYT11, BDKRB2, SENP1, NKG7, SPHK2, HUS1, MYC, PDP2, GAS7, IQSEC1, TMEM45A, ZFP62, DYNC1LI2, DCUN1D1, SRF, PROSER3

Column: pcbi.1010761.s009.xlsx-Endo_GEMs-V2922
Genes (26): FAM169A, FBXL5, CERK, ARMC5, ACTA1, NECAP1, MEF2A, AMMECR1, ACTA2, XPO7, PPP6R1, DHX30, F8A3, CXCL9, DYSF, GPHRB, GABPA, MAML1, TRMT10B, STRN, CAAP1, NR2F2, XRCC4, JUN, SOX4, TXN

Column: pcbi.1010761.s009.xlsx-Endo_GEMs-V2923
Genes (25): CC2D1A, SDC4, ZBED2, SARM1, ZNF394, POLH, SRGAP2C, COA6, NID1, OAS3, PSMA6, KDM2A, ZBTB44, ARMC2, MEF2C, WDR48, FNDC3B, RASSF2, ANKRD49, SPRTN, TLNRD1, CPSF7, BROX, DDIT4, SMAD7

Column: pcbi.1010761.s009.xlsx-Endo_GEMs-V2924
Genes (26): EPS8, FBXO46, GJA4, SPARC, ANKRD42, RPS6KA4, GATAD2B, COL15A1, SRGAP2C, LILRB1, MPRIP, DMAC2L, INPP5B, URI1, VWA5A, BTN3A1, ESAM, UNKL, ARPIN, MFSD11, CCDC71L, SENP1, RFWD3, XBP1, IL36RN, FBRSL1

Column: pcbi.1010761.s009.xlsx-Endo_GEMs-V2925
Genes (26): EML4, APOL2, SEMA6A, YY1AP1, TRIOBP, TUBD1, FAM193A, STYX, DGCR8, ZNF441, VILL, KIAA0513, CGAS, MTUS1, ZDHHC6, ZFHX3, FAM219B, CCDC159, ING5, DMKN, CFAP20, LFNG, RAF1, TPP2, CTSK, CHN1

Column: pcbi.1010761.s009.xlsx-Endo_GEMs-V2926
Genes (26): EFNA1, SUPT20H, RNF103, IFITM10, KDM5C, SERPINH1, MT1E, MGLL, FAM117A, REV3L, USP12, NECTIN2, RAB31, HS3ST3B1, ZNF407, RAB4B, NCOA4, TMEM106A, GTF2IRD2, DPYSL2, RPA1, YPEL2, TM6SF1, MVB12B, LMBRD2, ZNF684

Column: pcbi.1010761.s009.xlsx-Endo_GEMs-V2927
Genes (24): MAP3K11, PCOLCE, PIKFYVE, OMA1, UBQLN2, TUBB4B, SSH1, PLK2, ENPP2, SETX, SCAPER, GMFB, QRSL1, ERGIC1, ZNF638, VWA1, SHD, C3orf38, PARP12, SLC60A2, RPRD1A, MMS22L, PERP, CD79B

Column: pcbi.1010761.s009.xlsx-Endo_GEMs-V2928
Genes (23): CIDEB, TTLL4, MAP3K8, ZNF211, CASP10, SFT2D2, COL5A1, ZNF747, FLOT2, LIPA, ETV3, C20orf204, STAM, ZNF516, MAP1LC3A, LDLRAP1, IL6ST, DUS2, CD36, SRRT, CDKN2AIP, TBC1D10B, ETS2

Column: pcbi.1010761.s009.xlsx-Endo_GEMs-V2929
Genes (25): TTYH3, MTUS1, MGA, ABCB4, XAB2, CAMK2D, PI3, RNF41, DOP1B, TMEM267, FBXL4, ZC3H8, DIP2A, PDK4, LAYN, TMEM120B, SOCS2, ZNF707, CSGALNACT2, PHF21A, FBF1, ANKRD17, PPP1R3D, SELENON, KCNMB3

Column: pcbi.1010761.s009.xlsx-Endo_GEMs-V2930
Genes (27): SWAP70, CTHRC1, MTMR12, TMEM45A, ZMYM6, DNAJC10, TUBB4B, ABHD14A, TRMT6, PTCH1, CLCN5, CUL3, UACA, STK39, BLTP1, RGS3, PHF2, PTPN12, SMAGP, THAP7, PGPEP1, GTPBP1, HELZ2, SENP7, CDH23, TAF1A, DUS2

Column: pcbi.1010761.s009.xlsx-Endo_GEMs-V2931
Genes (27): SPATA33, ADAMTS10, CUL3, ADPRH, COL5A1, IKBKE, PBRM1, PRR5L, POLG, RCBTB1, CCP110, HDAC7, ZNF155, GPR82, ARL14EP, L3MBTL3, ZNF430, COG8, ZNF790, HACD4, AGAP2, DLG4, PPFIA1, ZHX2, ADGRL4, NIPBL, SLMAP

Column: pcbi.1010761.s009.xlsx-Endo_GEMs-V2932
Genes (27): HACE1, OPA1, LPCAT2, BMI1, HOXB3, PSMA6, CCN2, URGCP, APC, METTL15, INSR, OCEL1, BBIP1, DCAF16, TCTA, DLL4, TUBGCP5, DIPK2B, DYNC1LI2, HUS1, CSGALNACT2, PGAP6, PLPPR2, SENP5, P4HA1, CCDC80, MAP4K4

Column: pcbi.1010761.s009.xlsx-Endo_GEMs-V2933
Genes (27): ATP13A3, SNX27, POGZ, PARP10, EHMT2, ZNF747, PDP2, TRIM8, ZNF264, FICD, DCAF5, ARL8A, CEP120, NSUN6, IRS2, ZC3H6, ZNF880, ADAM17, DPP8, APP, ZNF778, CYB5D2, SP2, APOA1, BRWD3, TNC, RBM12B

Column: pcbi.1010761.s009.xlsx-Endo_GEMs-V2934
Genes (25): FBRS, ATMIN, VPS11, SOCS7, ZNF563, FAM199X, ECE1, DTX3, SUSD6, DYRK2, BCAS3, ARHGEF7, MBD2, HMGCS1, RIT1, EHMT1, DIPK2B, PAQR8, ABCB1, D2HGDH, FZD10, NQO1, FCHSD2, MAP3K8, ZNF319

Column: pcbi.1010761.s009.xlsx-Endo_GEMs-V2935
Genes (23): LIF, ABCG1, OSGEPL1, PCNX1, TSPAN5, C15orf40, RNF44, FNIP2, NICN1, UNC119, RGS1, MPRIP, ZFYVE28, SLC16A3, KDM3A, WDR54, EPHA2, BCAM, NR2C2, RAB5B, SLC6A6, FOXJ3, DOCK9

Column: pcbi.1010761.s009.xlsx-Endo_GEMs-V2936
Genes (25): MON2, SCPEP1, H2AC20, SELENOM, IL26, PRKAG2, INTS4, FES, KANK3, ZRANB1, PGAP3, SYNJ1, CLOCK, LAMB3, CPNE2, CD40, MMP1, USP12, IFFO1, EXOC8, CALD1, CLN3, CTSS, DNAJC27, UACA

Column: pcbi.1010761.s009.xlsx-Endo_GEMs-V2937
Genes (27): MLXIP, PALM, TOB2, FSCN1, ZNF484, TXNDC16, KCTD13, TMEM63A, NOL4L, PLXDC2, METTL15, IL6ST, ATP13A3, ARHGAP12, CAMTA2, ELL, PCID2, GABPB2, AP1G2, CRIM1, ARHGAP26, ENTPD1, GAN, AGFG2, TUG1, PLAU, TNS2

Column: pcbi.1010761.s009.xlsx-Endo_GEMs-V2938
Genes (26): INAFM1, MSH3, PPM1N, FBLN2, LAYN, MLXIP, WASHC4, CERK, RNF103, OTUD7B, ATP1B1, GSN, SNED1, NEIL1, CBL, TMEM33, GATA2, PTBP2, ARHGEF15, CDK6, PCID2, CRIM1, TRAF3, CH25H, ZNF816, DHX8

Column: pcbi.1010761.s009.xlsx-Endo_GEMs-V2939
Genes (27): CYP3A5, MMP7, EGLN1, CTBP1, FSTL1, KLHL2, MOAP1, ANO6, ZNF248, GATAD2A, KLHL12, TARBP1, RGS16, ARRDC3, TIGD1, GRIPAP1, CASC3, PSME4, CRKL, SIK3, MYC, KPNA2, ZCCHC3, AMPD2, ZXDC, OAS3, ATP8A1

Column: pcbi.1010761.s009.xlsx-Endo_GEMs-V2940
Genes (26): GGT5, MYSM1, TRRAP, ACTR3B, RTP4, HOXB3, SETDB2, FBXL20, BBIP1, ADM5, CWC22, TASOR, CBLL1, SPP1, MEF2A, RESF1, BCOR, MTMR10, MAPDA, RBSN, SLC60A2, STRN, TGFBR1, SLC16A7, FGR, ZNF43

Column: pcbi.1010761.s009.xlsx-Endo_GEMs-V2941
Genes (27): CBLB, CUL3, CD302, SP2, APOBEC3G, CEP57, LMBRD2, CTC1, SLC10A7, PPFIBP1, FSTL1, TMEM161B, DLL4, FBXO32, TRIM13, MTSS1, LEMD3, PBX3, SARM1, ABHD2, SLC16A7, HYCC1, CEMIP, NAA30, ZCCHC18, EDNRB, RAB1B

Column: pcbi.1010761.s009.xlsx-Endo_GEMs-V2942
Genes (28): TMEM181, ULK2, KAT8, TIPE1, SGMS1, TSPAN4, ZNF324, GBP5, ZNF281, COG3, GALNT7, ARL14EP, CSTB, WARS1, ICE2, C2CD3, ZNF287, GALNT10, FSAF1, HNRNPUL2, GAS7, RAPGEF3, CYRIA, ZNF354B, EBF1, SELENON, TSPAN7, ANXA1

Column: pcbi.1010761.s009.xlsx-Endo_GEMs-V2943
Genes (25): USE1, STAC3, CAV2, GLMN, TOB2, SEC16A, FRMD4A, FIG4, H1-2, CTSK, IP6K1, HES1, SMAGP, ZNF236, RBM22, GATAD1, JOSD1, LRRC15, LMBR1L, PHKA2, BRWD3, ZFP14, USP9X, PEX1, THY1

Column: pcbi.1010761.s009.xlsx-Endo_GEMs-V2944
Genes (26): ST6GAL1, CREBBP, CEBPD, TAF6L, ZNF487, DEPDC5, ETV3, VPS52, C21orf91, SNTB1, CNNM2, AHI1, RANBP6, MYO15B, PRKCB, DCAF8, CTBP2, TADA2B, MLKL, RNASEK, LRRC37B, CYYR1, TMEM204, PPP1R16B, RHOJ, LAMB1

Column: pcbi.1010761.s009.xlsx-Endo_GEMs-V2945
Genes (26): PLBD1, SULT1B1, DFFB, GCHFR, TLR1, POU2AF1, IGF2R, DPY19L3, ANKRD52, ACTN1, KDM4B, PELI1, EXOC1, MBD2, S100A4, AKAP10, CARS2, UIMC1, RELL2, TMEM62, ZNF611, ST3GAL1, ZCCHC3, WDFY1, AFTPH, DUOX1

Column: pcbi.1010761.s009.xlsx-Endo_GEMs-V2946
Genes (22): RBM12B, KCTD21, LTA4H, ZRANB1, P4HA2, CCDC141, PTCD3, INTS1, SYNM, HAS1, USP36, TNRC6A, CHKB, INSIG1, USP22, CHD8, FBXL3, SEMA3B, SDC1, CD74, KPNA5, LTN1

Column: pcbi.1010761.s009.xlsx-Endo_GEMs-V2947
Genes (28): IQSEC1, TRAPPC9, ZNF626, NGDN, TTLL3, IRAK1, SLC39A9, BMI1, TRAPPC5, FBXL4, RCAN2, ZFR, KRT17, APC, HERC4, FAM43A, IDE, UBE4A, GOLGA8B, RAB12, B3GNT2, DYRK1A, UBR4, ACACB, PTPRE, PLEKHM1, MIEF1, HSPA6

Column: pcbi.1010761.s009.xlsx-Endo_GEMs-V2948
Genes (24): PAPOLG, PPOX, MCTP1, AEBP2, ZNF506, ARHGAP29, SLC4A7, C2orf42, VPS13C, KCTD13, BAHD1, TMEM106B, TM4SF1, CYB5R5, PCID2, SERINC5, PCNX4, ZNF350, TBKBP1, SUN1, SELENOP, NPEPL1, SMARCD3, S100P

Column: pcbi.1010761.s009.xlsx-Endo_GEMs-V2949
Genes (27): KLHL17, NCOA7, NADK, SENP7, GPR137B, UBN2, PRKACA, EID2B, PDLIM5, NHERF2, MYO15B, ANKRD44, CDK11B, ANKRD35, RSAD1, CENPL, RINL, CRLF3, CA5B, TMED8, ABCB10, DPP8, FOSL2, SGMS1, FBF1, CLEC16A, SLC16A4

Column: pcbi.1010761.s009.xlsx-Endo_GEMs-V2950
Genes (28): PTPRE, SPARC, NR1D2, PRPF3, MARK2, KIAA0040, RCBTB1, DHX57, POLL, MAGT1, EXD3, ERAP1, PPP1R3F, ZNF529, PPWD1, CTDSPL2, ZNF254, ACCS, ABCB7, SLC33A1, TOR1AIP2, ZNF736, CTSO, TTF1, MEF2A, TRIM4, PROSER1, LARP4B

Column: pcbi.1010761.s009.xlsx-Endo_GEMs-V2951
Genes (27): C15orf40, POLR2J2, PHLDA2, MIDN, LGMN, MBD2, DNAJB4, SLC35A1, PDP1, PKHD1L1, POLR3A, SOCS1, LRRC32, TMEM127, RHBDD1, ZBTB14, ZNF682, SCN1B, HERC4, IGLL5, LYSMD3, INTS3, HEATR1, TMTC2, FANCA, MCRIP2, SHLD2

Column: pcbi.1010761.s009.xlsx-Endo_GEMs-V2952
Genes (28): SH2B2, SIRT1, SLC35E2B, LTA4H, DNAJA4, CD302, LGMN, USP24, RPUSD2, ATP13A2, RP2, AGAP9, FRMD8, PTPRG, CMC1, TUBA1B, RBM34, FAM76B, RAMP2, SMCO4, CDAN1, SYNJ2BP, FCSK, FBXW4, INTS15, MTMR3, WIPF2, EML3

Column: pcbi.1010761.s009.xlsx-Endo_GEMs-V2953
Genes (27): LPCAT1, XPNPEP3, SH2D3C, FAM76A, TBC1D14, ABHD18, TMEM107, TMOD1, IRAG2, PTPRN2, NID1, CRABP2, TENT2, EMCN, ANKHD1, CD3G, SP1, WDR73, VIM, SETBP1, ZNF692, INPP5K, LY96, RASA3, ZNF467, HYCC2, TAF8

Column: pcbi.1010761.s009.xlsx-Endo_GEMs-V2954
Genes (25): STYX, TTPAL, BCAM, GM2A, SPAST, ZNF563, TPPP3, SNN, ZC3H4, SELENON, APC, RGS3, HDIP1, FCF1, PYGL, KLHL18, ABHD3, LTBP4, USE1, PPWD1, MYADM, GCNT2, CNNM3, RGS9, MTMR6

Column: pcbi.1010761.s009.xlsx-Endo_GEMs-V2955
Genes (25): RBM48, B4GALT5, TENT4B, VPS13B, AMY2B, GPS2, ZNF766, RRM2B, ASXL1, TXNDC11, PCID2, CRY1, CYP4V2, CDK11A, ZNF606, WDR59, SRPX, ZNF644, YPEL1, WDR37, PLEKHA1, ZFHX3, BRAF, ZNF765, LY6G5C

Column: pcbi.1010761.s009.xlsx-Endo_GEMs-V2956
Genes (26): PBX3, ZNF562, CBL, PDZK1IP1, SNX18, DCAF5, SRD5A3, MMRN1, COL17A1, C2orf42, ARB2A, RIT1, TMEM33, IFIT5, NUP43, KLF11, NBEAL2, NMT2, GCA, CCDC14, GPR137B, PPP3R1, RNF138, TNNC2, FBXL17, SERINC2

Column: pcbi.1010761.s009.xlsx-Endo_GEMs-V2957
Genes (27): ARID4A, PIK3CA, ZNF830, BACE2, GIGYF1, FN1, CPAMD8, KCNMA1, ZNF394, SLC43A1, GNAQ, SYNPO, WDR37, DENND4B, HIP1, STARD3, ABRAXAS1, CRIP2, KICS2, MSL1, PBX3, ELL, POLR1F, TRAF6, FAM193A, CBR4, CDADC1

Column: pcbi.1010761.s009.xlsx-Endo_GEMs-V2958
Genes (28): MALT1, ZNF569, CHKB, SLC43A2, CFL2, ACTR3B, CABP4, KBTBD3, QTGAL, CALCRL, HOXB3, RARRES2, FBXO46, SGSM3, SMAD7, PUM2, TMEM60, PARP4, DAAM1, NIPAL3, PDK1, PTPRB, DDI2, MBTD1, GABPA, ZNF318, PIEZO2, SGMS1

Column: pcbi.1010761.s009.xlsx-Endo_GEMs-V2959
Genes (28): AGL, ARSB, SAMD4B, KLHL9, COL6A3, CLDN5, TSLIG3C, XKR8, AP5M1, PREPL, BLOC1S3, CTHRC1, ERO1B, UGCG, SARM1, ZNF227, RALGAPA2, TLR4, HSPB1, VWA1, NXF1, CXCL9, MED1, RASGRP3, NICN1, STARD4, IGF2R, IST1

Column: pcbi.1010761.s009.xlsx-Endo_GEMs-V2960
Genes (26): NNMT, PPFIBP1, ZNF281, DENND2D, NHERF2, ACSS2, MAPKAPK2, SAXO6, ZNF680, NECAP1, ST3GAL1, ZNF362, ALDH3B1, AGFG2, ADA, CRLF3, JADE1, PRKCH, NUP107, ZNF525, TFE3, RASGRP3, PTPRE, ZNF76, TTC32, RELCH

Column: pcbi.1010761.s009.xlsx-Endo_GEMs-V2961
Genes (27): PALM, TSHZ3, POLR3E, TM4SF1, TRIOBP, NUP107, NID1, GLE1, GPHRB, TTLL4, ZRANB1, SEC24D, GSPT2, ZNF587, CNOT6, ZNF445, ZNF836, ARAP2, TMEM135, KRT16, RRAS2, INSIG1, TIGD1, DPYSL2, C3orf38, TUBGCP6, SFI1

Column: pcbi.1010761.s009.xlsx-Endo_GEMs-V2962
Genes (26): EBI3, FBN1, DHX38, TMEM106A, INPP5A, GXYLT1, TOB2, SETD6, IDNK, PRSS23, PAXBP1, SULT1C4, ZNF18, UQCC5, RBBP5, POGLUT1, ZNF699, ANKRD37, KRT15, ASB7, ZNF736, FAM174B, PDGFA, NCOA6, ZBTB48, AKT3

Column: pcbi.1010761.s009.xlsx-Endo_GEMs-V2963
Genes (26): IFITM3, CPQ, CPEB2, KDM6B, LOXL2, SBF2, TM4SF1, H1-0, CDA, MAPRE2, SOCS1, VIRMA, RCOR3, PAEP, STAG1, PACS1, EIF5AL1, USP11, SOAT1, JAZF1, CLU, UBE2V1, TMEM106B, DGKQ, BCAS3, ZNF740

Column: pcbi.1010761.s009.xlsx-Endo_GEMs-V2964
Genes (27): PCBP3, FBXL4, EMSY, FBN1, ZNF43, CRLF3, KLF16, PABIR2, LIMK1, LTB4R, PARP12, PLEKHA1, KDM3A, TMEM204, RFFL, NR4A2, RBM22, TMSB15B, ARHGEF7, GRAP, LIMS2, LRIF1, ABCD1, LGALS8, SMPD1, ZNF75D, TAF3

Column: pcbi.1010761.s009.xlsx-Endo_GEMs-V2965
Genes (26): ARMH3, ICA1, BEX2, ATXN1L, CCDC174, RNASE7, GALNT11, AMPD2, TOB2, SCAMP1, TRIM59, PHF12, ZNF641, PARP16, RALGAPB, SGTB, BAG3, CASD1, GRAMD4, ARRB1, ZNF784, KANSL3, CSF3, LMNB1, ATG9A, HACE1

Column: pcbi.1010761.s009.xlsx-Endo_GEMs-V2966
Genes (27): SLC38A12, ATP11A, SEC24A, CDK17, LMOD3, PATZ1, CBLB, ATXN3, TBCCD1, ORC4, NOL10, EGR1, ZSWIM6, TASOR2, LILRB1, SYNE1, GNB5, CHM, ETFBKMT, SETDB2, EMSY, COL5A1, VCAN, WWTR1, AGK, LGALS8, FOXN2

Column: pcbi.1010761.s009.xlsx-Endo_GEMs-V2967
Genes (26): PIEZO2, SCAMP4, NPDC1, TBC1D19, RBM14, CCNYL1, MIA3, PECAM1, DENND10, CLEC14A, CCDC7, PCNX1, TLNRD1, MTREX, EPC2, PPP1R12B, CPQ, CNOT8, HMGCR, MIGA2, CEMIP2, PRKAG2, ARMCX4, OTULIN, SPATA33, ZNF33A

Column: pcbi.1010761.s009.xlsx-Endo_GEMs-V2968
Genes (27): RFX5, HAVCR2, GTPBP10, ZBTB16, CCDC102B, DOP1B, SLC25A37, PSEN1, RPL23A, POSTN, CXXC5, VIM, TM6SF1, MSC, MAP4K2, RAB4B, ASXL1, ZNF615, PELI1, CHFR, RND3, USP32, KANSL3, ACTC1, NXPE3, LAMC1, RTP4

Column: pcbi.1010761.s009.xlsx-Endo_GEMs-V2969
Genes (25): GOLM2, INSIG1, TSPAN5, ZSWIM4, KBTBD7, AQR, RFX7, ZNF100, RNF111, ATG14, CTSD, KHDC4, CIMIP2B, SZT2, MAP3K3, TMEM161B, ERCC5, ZNF182, CHD7, AGO3, ACVRL1, PDE4DIP, FBXW11, TRMT2B, WASHC1

Column: pcbi.1010761.s009.xlsx-Endo_GEMs-V2970
Genes (26): PUS7L, IGFBP7, PDZD8, SOCS3, MAP3K8, ISG15, VPS39, MTREX, MPHOSPH9, TRMT1, PUM2, LPAR6, TRIM35, CHN1, MNT, TCF7, ANKRD36C, GBP1, HLX, HMBOX1, KIAA0040, LASP1NB, MYADM, STARD3, PANK2, TAOK2

Column: pcbi.1010761.s009.xlsx-Endo_GEMs-V2971
Genes (26): FAM117A, HIP1, UBE4B, KDM6B, VAV3, ZNF212, ETV1, EXOG, METTL4, IFITM3, FILIP1L, BTN2A1, KLHL12, GNG11, CALD1, ELF4, MFAP2, ZNF524, SYT15, SPAG9, CREB3L2, TIE1, MCM5, MTG1, TBXAS1, SSH1

Column: pcbi.1010761.s009.xlsx-Endo_GEMs-V2972
Genes (27): NAP1L2, BCL6, ARHGEF40, ARHGEF9, MAPK14, SH2B3, NADK, GRAP2, C21orf91, DHX40, KPNA2, ZNF544, SYCE1L, PRKD3, TTC13, N4BP3, BEST1, SLC38A9, CDH5, ACOT7, FAM43A, PROSER3, OXR1, RPRD1A, APP, ANGPT2, FAM110D

Column: pcbi.1010761.s009.xlsx-Endo_GEMs-V2973
Genes (26): EID3, AP3M1, RABL2A, CHMP7, SPNS3, GCLC, TACC3, PI4KA, SEL1L, TBC1D2B, HYCC1, TCTA, PLK2, SARM1, ATP6V1A, RHOB, ACTA2, CDKN1C, SGIP1, TRPM7, AKAP7, BCAM, C3orf38, TIMP1, HEATR1, TMEM245

Column: pcbi.1010761.s009.xlsx-Endo_GEMs-V2974
Genes (25): VWF, ERCC5, CLK2, NR5A2, TYMS, SQLE, ZNF467, TTC12, PHC2, RAB13, ZNF518A, WDR76, FZD10, IL33, NT5C2, IFFO1, NAA25, ISG15, RSAD1, AFAP1L2, SLC5A3, GPATCH1, WWP1, SPATA2L, ZNF25

Column: pcbi.1010761.s009.xlsx-Endo_GEMs-V2975
Genes (26): CACUL1, ZXDC, CD36, CPAMD8, YPEL2, GATAD2B, MMP25, AQP1, RABEP2, ID3, CYP4V2, SLC9A9, AKAP12, PODXL, ZFP82, ID1, TMEM106A, ZNF554, KLHL2, FILIP1L, ZNF500, TBCCD1, EML2, MLLT10, SEMA6B, RAD54L2

Column: pcbi.1010761.s009.xlsx-Endo_GEMs-V2976
Genes (24): SLC39A9, LRRC8C, KDM4B, ASS1, ITPKB, SSH1, CDK19, TXNIP, ITFG1, TOP3A, RANBP2, SLC16A11, RNF41, PPP3CB, ADGRF1, SH3YL1, NAPB, NR4A2, RBM22, PELI1, MICAL3, ATXN7, ABCG1, C3AR1

Column: pcbi.1010761.s009.xlsx-Endo_GEMs-V2977
Genes (27): LIPA, CPNE8, SORL1, IRAK1, KRT16, CEP128, DFFB, MAGEH1, C15orf40, SFI1, MIDN, GALNT2, ANKZF1, MRPS31, AZI2, DUSP10, BCL9L, TTC21B, STS, ZBTB25, GAPVD1, FLOT2, PEX1, INPP5B, CDKAL1, IFIT3, SLC30A4

Column: pcbi.1010761.s009.xlsx-Endo_GEMs-V2978
Genes (26): CEPT1, ANKRD27, AVL9, TFPI, POLG, ERAP1, CYB561D2, WARS1, APP, WDFY3, ABHD18, BCDIN3D, VWF, SH3BP2, METTL17, NAPB, MMD, ATOSA, CBR4, KMT2C, MZF1, CTSZ, TRIM23, ZNF624, LAG3, MAN2A1

Column: pcbi.1010761.s009.xlsx-Endo_GEMs-V2979
Genes (27): GJA1, ECD, PCNX1, SLC38A7, FIG4, DYRK1B, TAF1C, IFI44L, SNRK, MED14, MOAP1, CSAD, AHR, C1orf21, TNFAIP2, STK38, PRDM1, DMGDH, TASOR2, RBKS, SYS1, ZNF354B, TPM1, RNASEK, LAPTM4A, IL24, ARHGEF2

Column: pcbi.1010761.s009.xlsx-Endo_GEMs-V2980
Genes (27): ASB7, IL13RA1, PDZD4, SOAT1, RESF1, LMBR1L, N4BP1, KCTD13, DDX3Y, AMMECR1, FABP5, CLDN15, NSMAF, TOX2, EPHX2, ZNFX1, P2RY11, CA13, AKAP12, CREBZF, UBR4, ARL4C, RHPN1, LYN, MGST1, PCID2, MDM2

Column: pcbi.1010761.s009.xlsx-Endo_GEMs-V2981
Genes (26): PPM1K, LAMB1, CENPW, IRAG1, CCDC28A, NEU1, FEM1B, GDAP2, GABPA, RETREG3, RMDN2, SP140L, EMP1, ACTA2, MAFB, STAT6, CHD3, HERC5, UBE4A, CGRRF1, LMO2, SWAP70, RNASE1, SLC25A44, SPARC, MKNK1

Column: pcbi.1010761.s009.xlsx-Endo_GEMs-V2982
Genes (27): KCNK6, DMXL1, NRROS, SPTBN1, PANK3, SSH1, SELENOM, CEP350, ZNF701, INTS6L, DUSP6, TMEM170A, BCAS3, FEM1C, TRIM4, SIRT1, EFR3A, DBT, PCYT2, WASHC1, DENND11, FUOM, BTN3A1, GRAMD4, HNRNPLL, NTS, CBR4

Column: pcbi.1010761.s009.xlsx-Endo_GEMs-V2983
Genes (28): KANSL3, ARHGAP35, LTN1, MTG1, C3orf62, METTL22, CSF2, EDN1, DFFB, AQR, MCM3, NPIPB5, ZSWIM4, SPRR1B, ID2, FBXO46, FBLN7, LETM2, TFE3, STARD3, PANK2, PEAR1, LTF, FBXO9, B4GALT1, ATG2A, NADSYN1, NFE2L3

Column: pcbi.1010761.s009.xlsx-Endo_GEMs-V2984
Genes (29): IREB2, CGRRF1, PPP1R3B, CDC42EP3, ATG13, SGSM2, SPTLC2, GABARAP, KRT15, CGAS, DTNBP1, HOXB3, TNK2, FBXW8, PLEKHO2, NAPEPLD, SAMD1, MX2, CXCL13, CEP135, L3MBTL3, ZBTB22, HERC2, NCKAP5L, ZNF432, ATF2, GRIPAP1, NFYA, TBC1D4

Column: pcbi.1010761.s009.xlsx-Endo_GEMs-V2985
Genes (24): OPN3, KCTD20, FBXO21, PM20D2, ZNF441, MMP11, NUP43, USP12, EML2, ARIH2, HELZ2, PDE7B, PRKACB, NMT2, ZKSCAN8, APH1B, AP4B1, TMEM192, SELENOO, CBR4, EP300, POLG2, NPIPB5, CARNMT1

Column: pcbi.1010761.s009.xlsx-Endo_GEMs-V2986
Genes (28): PSD4, TAOK1, MTMR10, NDOR1, PAN3, S100A13, HSD17B7, ARK2N, MME, TSLIG2, NUP107, KLF10, ZFYVE26, APOL2, ENDOV, ABCG1, SLX1A, TNRC18, H3-5, C1orf56, ZSCAN9, PDE2A, RC3H1, SUPV3L1, LSR, RB1, USP33, SMG5

Column: pcbi.1010761.s009.xlsx-Endo_GEMs-V2987
Genes (26): TUBGCP6, DYNC1LI2, AKAP8L, TBC1D4, SERPINB8, KLHDC1, NUP107, USP11, EMP1, THRA, IL1RAP, ATF5, EXD3, SPHK1, IRF2BP2, RASA1, ZNF559, NISCH, DDX10, DFFB, KIAA0040, USP38, TCF20, CERT1, ZNF785, DNAJC16

Column: pcbi.1010761.s009.xlsx-Endo_GEMs-V2988
Genes (27): ZNF585B, SP140L, TMEM33, DLG4, MAP3K7CL, OTUD7B, PHF2, SNX9, GMEB2, EML3, OXSR1, LIX1L, ERCC5, POLG2, LYRM1, KRT17, METTL15, TTC33, TDRD7, PPP1R3D, TRAPPC11, SOS1, NAA25, AKAP8L, ZNF28, ULK1, MMD

Column: pcbi.1010761.s009.xlsx-Endo_GEMs-V2989
Genes (26): IL32, MEF2A, ZNF700, PLAUR, TMED5, ZNF276, ST6GALNAC3, CMC1, KAT6A, CSF1, AP5M1, TMEM33, GGA3, MICU2, SLC25A44, SS18L1, ATP10D, ZBTB4, TUBD1, POFUT2, KIAA0930, ARID3A, BTN3A1, OGFRL1, TBC1D10B, OAS1

Column: pcbi.1010761.s009.xlsx-Endo_GEMs-V2990
Genes (29): TBP, STRBP, CSF2RB, NUP98, ZNF518A, TAF13, SLC25A30, TMEM161B, TMEM244, RPRD1A, NAIF1, PDZK1IP1, STYX, MEF2D, MED14, NAGA, MPHOSPH9, ZNF160, TRIM41, PIK3CG, ARHGEF2, RNF214, ZMYM6, TAB3, SNAI2, MTA2, VRK3, KMT2B, GRB10

Column: pcbi.1010761.s009.xlsx-Endo_GEMs-V2991
Genes (28): PITPNM2, BKGD, SGIP1, NID1, KLHL28, CDH11, ATXN7L3B, LTB4R, PDK4, CCDC88A, OLFM2, ASGR1, TGM1, ARSG, FIZ1, MMP3, SZT2, BRF1, TNFRSF4, CEACAM1, CUL2, C5orf22, SETD1B, TCTA, PDLIM5, GAB1, EGFL6, TAF3

Column: pcbi.1010761.s009.xlsx-Endo_GEMs-V2992
Genes (27): NPAT, GZMB, CYP27A1, FAM174B, RAB21, HIF1AN, EMB, GZF1, ZNF787, SNX14, SFSWAP, IRS2, STMN1, ACER3, SLC24A1, MAPKAPK2, MED13L, PNP, RRP12, CMTR1, ISG15, HELZ, CCP110, PMEPA1, ZNF563, MSH3, AP1G1

Column: pcbi.1010761.s009.xlsx-Endo_GEMs-V2993
Genes (27): ZNF770, DEPP1, TYMS, IL1RAP, NAIP, THRA, PDGFB, CYB5D1, TRERF1, DBF4, CHD7, NAA25, PPP1R3B, RRAS2, BCAS3, INSIG1, PPP1R12B, KLF16, USP36, BRCC3, GMFB, GCHFR, ABL2, UACA, CUL2, ATP8A1, YTHDC2

Column: pcbi.1010761.s009.xlsx-Endo_GEMs-V2994
Genes (28): CRTC2, MAFK, SLC35E3, UNKL, KCTD20, TMEM209, MED16, CEP120, MYO15B, NCF1, ZNF117, ZNF566, CASP2, KDM6B, CPSF7, PPP1R9B, CKS2, RENBP, ATP11A, SNX9, ARL8A, SMIM14, POLH, IL24, STRIP1, DDI2, PIK3C3, DYNC1LI2

Column: pcbi.1010761.s009.xlsx-Endo_GEMs-V2995
Genes (26): SEC23A, CARNMT1, WDR73, METTL8, EXD3, SLC11A1, BIRC5, BMP2K, OTUD7A, STX3, FOXO4, PCLAF, CCDC82, ARHGAP18, SLC5A3, HBEGF, TNFSF10, CXCL11, KIF2A, OGG1, MSRB1, CD34, RBM15, RRAGB, FAM219B, TASOR

Column: pcbi.1010761.s009.xlsx-Endo_GEMs-V2996
Genes (26): CTC1, USP20, RBM33, ZFX, ATP6V1E2, ZIK1, ZNF276, TMEM45A, PLOD2, LRIF1, NUDT7, LIMK1, ZNF12, CDYL2, DNAJC10, THAP12, SOS1, LETM2, KLHL20, H1-2, PLEKHO2, NOL10, CDK5R1, GCLM, PIGM, CALHM2

Column: pcbi.1010761.s009.xlsx-Endo_GEMs-V2997
Genes (25): FRY, USP11, NOMO1, IREB2, FUOM, CPT1A, RUBCN, KCTD18, BFSP2, ZNF75D, SELENOO, TNKS2, DKK3, RABEP2, WDR26, SFN, ZBTB10, YBX3, STAT6, CNTRL, TFRC, RGS16, AKAP11, DGKE, CLEC16A

Column: pcbi.1010761.s009.xlsx-Endo_GEMs-V2998
Genes (27): MTMR10, CD68, CCDC71L, STAG3, TAOK2, SOCS2, SLC25A40, HMOX1, PIK3CB, CUL9, PPP1R14B, CCDC174, WFDC1, TANGO2, TNRC6C, USP21, ODAD3, MINDY2, SPTLC2, COG8, TUT1, ASAP1, ITPKB, SLC7A7, SCPEP1, DHRS1, SMAD1

Column: pcbi.1010761.s009.xlsx-Endo_GEMs-V2999
Genes (26): CARD11, YJU2B, TMCO6, CTHRC1, SPNS3, SLC39A8, SPIN2B, TGFBRAP1, MRC1, RHBDF2, IQCB1, GADD45A, USP12, DBF4B, FOXO1, TFPI, LATS1, TIMP3, MAP1A, TSPYL4, PPIC, C2orf76, SLF2, AKR1C2, PABIR3, CNBD2

Column: pcbi.1010761.s009.xlsx-Endo_GEMs-V3000
Genes (27): DUSP18, ATG2B, USP28, KRI1, TMEM106A, THBS1, KLHDC4, SEC16A, RBL1, PBX2, ARHGAP12, EXOC2, GK5, ABLIM1, ZNF48, SHROOM1, SYP, CLK2, PSMA6, LRRC32, CD8B, TCAF2, VPS37B, PBXIP1, H1-0, EFHC1, QRICH1

Column: pcbi.1010761.s009.xlsx-Endo_GEMs-V3001
Genes (25): ZNF100, SMIM8, RALGDS, ZNF234, ATP10D, PHTF1, SLC35E3, HELZ2, GIMAP7, CPNE2, TRAPPC9, CDK5RAP1, PER1, HEATR1, ERGIC1, LSR, URGCP, PTP4A3, FAM24B, FOSB, AKAP7, U2AF1L4, RND3, KLHDC4, SCAF8

Column: pcbi.1010761.s009.xlsx-Endo_GEMs-V3002
Genes (25): RHOB, RBM22, NPAT, PNPLA2, ZNF316, INPP4A, KANSL3, RIC8B, ZBTB21, BLOC1S6, PITPNC1, SOS1, KLHDC1, TRIM8, GABARAP, UMAD1, DMAC2L, PCYT2, MICAL2, ZNF25, SQLE, ARMCX3, TRPV2, CNPPD1, DAPK1

Column: pcbi.1010761.s009.xlsx-Endo_GEMs-V3003
Genes (25): KIAA0040, MFHAS1, PTTG1, SBSN, STXBP2, NIN, FAM193B, RIGI, ECE1, TMEM106B, MOSPD2, OCEL1, GAS1, RABL2B, KRT6A, UBXN2A, SDR39U1, REV3L, PRPF3, SPIDR, TPM1, SETD5, DOCK5, CLCN6, XKR8

Column: pcbi.1010761.s009.xlsx-Endo_GEMs-V3004
Genes (27): DDX60, SLC25A37, TASOR, STK11, PITPNC1, ZFP30, POC1B, USP33, ATP11A, ARHGEF2, PPTC7, RPAP1, SLC49A3, SLCO3A1, TUBGCP4, ZKSCAN8, JMY, KRT4, KANSL1L, ATG13, PBXIP1, GSTM3, P4HA1, RXRB, NXF1, PTAR1, TET3

Column: pcbi.1010761.s009.xlsx-Endo_GEMs-V3005
Genes (27): LIMA1, PELI2, SH2B1, EID2B, SLC6A6, GTF3C1, SH3BP2, ASAH1, CRIP2, MICU2, ECM1, MASP1, VPS13A, DGKE, RNF141, RAB20, TRIM66, CWF19L1, CEP128, APCDD1, ARHGEF2, SENP7, ZNF76, PLEKHG2, CSNK1G3, MMRN1, PUS7L

Column: pcbi.1010761.s009.xlsx-Endo_GEMs-V3006
Genes (28): HEATR1, MYC, MED1, CMTM4, TFF3, VPS13B, MTMR11, CYB5D2, NACC2, NFKBIB, ANKRD42, KAT6B, PPP1R16B, R3HDM2, LYG2, BTBD7, ATP1B1, CSNK2A2, SH2D3A, ZNF678, METTL22, TBKBP1, POLK, SMCR8, DST, WDR11, CALCOCO1, PLCL2

Column: pcbi.1010761.s009.xlsx-Endo_GEMs-V3007
Genes (26): EGLN1, SYNE3, ZNF529, ZNF765, TRMT1, RAMP2, MMP3, TSPAN13, SULT1A3, WWP1, MED26, SLC36A4, CTSV, TCEANC2, CUL3, FAM43A, ZNF785, DHX30, PSMA6, LRRC75A, SESTD1, WDR6, TYW5, NAA25, AEBP1, ZNF546

Column: pcbi.1010761.s009.xlsx-Endo_GEMs-V3008
Genes (27): NEIL2, SNN, CRADD, MTMR9, CCPG1, NUDCD3, MCM9, FAM111A, ABCD4, PGPEP1, ATF3, FAM110A, HERC5, TENT4A, DIRAS3, ZFYVE27, TMCC1, STAM, CEP170, SLC15A4, ZNF335, SNRNP48, BAMBI, MMS22L, ADGRL4, PYGO2, RBM33

Column: pcbi.1010761.s009.xlsx-Endo_GEMs-V3009
Genes (24): CDKN2C, ZNF248, TCN2, STK38L, ZNF799, EMP2, POLM, TFEB, NUMA1, IFIT2, ZNF721, SORBS2, TMEM260, ABRAXAS1, ELK3, CCL23, CNNM2, CABIN1, SAMD4B, PEX1, CHFR, FHL3, ZMYND11, NVL

Column: pcbi.1010761.s009.xlsx-Endo_GEMs-V3010
Genes (24): ASCC3, CNN3, AGK, SLC2A1, PHC2, WWC3, SPOP, ATF7IP, UBR1, LEF1, NAPB, PRPF39, PIAS3, PHF8, MBTD1, ARL4A, EPS8, STXBP5, CD59, KDM4C, NBPF12, SPTLC2, PIKFYVE, GALK2

Column: pcbi.1010761.s009.xlsx-Endo_GEMs-V3011
Genes (24): OCLN, GDPD1, KDM3B, DDIT4, SLC25A44, STX12, PELI1, ABCB1, ZNF117, ERN1, TBC1D19, TUBGCP2, NAA16, METTL17, TP53I11, LDLRAP1, LPGAT1, YPEL4, TTF1, HERC4, ARFGEF1, WDSUB1, EPG5, LIN7A

Column: pcbi.1010761.s009.xlsx-Endo_GEMs-V3012
Genes (28): HYAL2, SLC39A10, PLOD2, VPS37B, PLEKHA1, IVNS1ABP, ZNRF2, USP7, SLC43A1, ZNF83, NR4A2, ANKRD17, PRKCA, FHIP2B, AKAP7, GAS6, CTSB, ROBO4, SYNM, RBM22, VPS13A, C1orf54, FAM193A, ZNF675, CMTR1, INTS4, NBPF14, CUL5

Column: pcbi.1010761.s009.xlsx-Endo_GEMs-V3013
Genes (22): IFI6, FBLN5, TET2, ALDOC, MLYCD, ZNF559, TBK1, SEC24D, SPMIP4, CYB5D2, HBB, TCIM, SMC1A, ITGA2, GRK3, GPALPP1, ATAD2, RBKS, TMT1A, ABRAXAS1, GM2A, EID3

Column: pcbi.1010761.s009.xlsx-Endo_GEMs-V3014
Genes (29): GPR155, IDNK, STX12, PDIK1L, HSDL1, SCAI, GNB5, FEZ1, MLLT11, RHOT1, FN1, MAPKAPK2, DDIT4, ZNF821, VPS18, HIP1, TCFL5, CEP170, EPS8L1, DDX60L, RFNG, CCAR2, ERCC6, CD55, SMPDL3A, NAA40, TMTC2, KLHL27, AGFG1

Column: pcbi.1010761.s009.xlsx-Endo_GEMs-V3015
Genes (26): CLEC4G, FAM13A, GRIPAP1, NOTCH2, H1-0, SMOX, BBC3, NUDT16, MINDY1, IGFBP4, PTCH1, CTHRC1, RBMXL1, RRAGB, PIK3R3, ADAT2, LRCH3, RRP12, HIP1, VRK3, H3-5, SNRK, CREB1, CEP170, TNRC18, PDS5A

Column: pcbi.1010761.s009.xlsx-Endo_GEMs-V3016
Genes (24): NEK9, DMXL1, MYBL2, OGG1, PHACTR4, TANGO2, ZNF740, YTHDF3, ACACB, ING3, RANBP6, B3GNT2, ATXN2, RAB11FIP2, WDR5B, ASNS, MRTFB, RAB4B, POMC, CNTRL, GAPVD1, MAP3K11, CHUK, AGER

Column: pcbi.1010761.s009.xlsx-Endo_GEMs-V3017
Genes (24): PLCL2, TMEM192, TTC31, SGK1, RPS6KC1, SLC25A36, C19orf33, RDH11, VCPKMT, VPS18, MMP17, IFT38, CEMIP, SCGB3A1, SBF2, HYCC1, DENND4B, USPL1, STAB1, POLR2M, CCDC191, CAV1, HGS, MATN3
